Paper: PMC12467912
Source: Rummagene, which extracts columns of genes from supplementary tables. Genes are given as human symbols even where the study used another organism, and not in the table's order.

Column: biomedicines-13-02227.nxml-Table_2-Biomarker
Genes (8): SPARC, TACSTD2, CD276, SLC39A6, CEACAM5, ERBB3, ROR1, MUC1
